Paper: PMC13426151
Gene lists read by software from the paper's tables and supplementary files (Rummagene). Names were converted to human gene symbols, whatever the organism studied; row order is not kept.

Column: AMS-22-3-219499-s6.xls-B4-cerebellar_hemisphere-Gene
Genes (685): KANSL1 RPS9 CROCC BNIP1 SLC30A9 STARD10 CHRNA4 NUP42 POLR2C GABRA6 FGF14 RNASET2 ODAPH P2RX7 MAGI3 HLA-F SPATC1L GTF2IRD2 ENPP1 LRRC46 TDRD6 STX2 WASHC4 TRPM2 RNF112 TMEM129 COQ9 VANGL2 PRIMPOL TCF19 BBS12 CLDN4 HLA-DRB5 ZSWIM7 A3GALT2 NOMO2 CD300E CCDC174 AURKC LONP2 FLOT1 RGS11 GATC OR2L3 MED16 ERV3-1 APPL2 TYW3 TAB1 CAMK4 MORN4 INAFM1 TUSC3 C1orf52 SLC39A11 CHAF1A NUDT2 SCFD1 HLA-DQB1 HSD17B1 LRRC56 HFE EPB41 CHURC1 C6orf132 AMBP DSCC1 GNL3 DALRD3 USP35 FAM194C DDAH2 GPR35 ZNF462 QSOX2 AKR1C2 CBLB SERPINB6 TRAPPC2L TMEM132B GKAP1 CSGALNACT2 POLR2E MGAM SCIMP OSGEP HLA-DQB2 NOXRED1 TEKTIP1 TMEM50B NMUR1 HDAC7 MOB1A C1QTNF4 TSKU NPIPB9 ADAM17 GTF2H2 SULT4A1 STAG3 UPB1 PLCD4 CSRNP2 C1orf174 PGAP6 SLC27A1 FOXRED1 JUP PEX6 ESPNL PPA2 TOM1L2 CCM2 CD46 INPP5E SLC1A7 MAVS DENND4B TNIP1 TIMM44 EFEMP2 KAT8 GRK4 RNH1 COA1 STAT6 SRPK1 ART3 LRRC37A2 ADRA2C GOLGA6L9 STAU2 LRCH4 SIRAL2 CMTM7 ARL17B CLHC1 CHRNB1 ADORA2B MFSD12 GNLY GNPDA2 H1-7 TDRD5 TRIM47 SH3D19 CISD2 YTHDC2 FAHD1 SMIM43 TPGS2 ZCRB1 PRSS36 SCAPER HDLBP OVOL1 SLC26A1 PCDHA9 FBXL22 ZNF618 PXK GAB2 DMPK PNMA2 GABPB1 IPO8 ACO1 METTL18 CCNT2 EFCAB5 ZMAT2 PCSK4 WDR5B CASP8 EFCAB13 AFF3 TRIM72 SLC36A1 SYBU SNTG1 THRSP SLC15A2 EXOSC6 AP4M1 RRH SLITRK5 OR2L13 MED10 QPRT NDUFS5 CSTB FZR1 SLC16A9 CENPV MTCH2 SKIC2 MRPL10 DCAF7 KLHL30 GPNMB P4HA2 DFFB SURF6 SPPL2A CC2D1B TAP2 MRPS7 DDHD2 SCYL3 GOSR2 MRLN SF3B2 TRIM65 LY6G5B WDR6 CLCN7 AIDA FBF1 C9orf72 IL7 CYP2U1 MEF2B JAK1 PKD1L1 BTBD6 DNM3 ANKMY1 XPNPEP3 SGCA GUF1 TDRKH GSTZ1 PIM3 FTCD GLB1L3 RAB29 LSG1 HLA-C PAQR8 METTL2B LMF1 IQCB1 LITAF CAMLG LPIN1 SCAMP2 ZNF391 ATP23 SLC25A27 RAB15 RCVRN LDHAL6A B3GALT6 AIFM2 NCLN RFT1 CASP6 CYP4A22 SPPL2C ACSS2 SNTG2 DTYMK TAPBPL POMZP3 IFT46 FBXW10 RMI2 LRRC23 LANCL1 AHI1 CTSS TBC1D2 XRCC3 INTS10 BOLA3 UBE2W UTP18 ARMC2 ECHDC2 NCAPD2 ZNF544 FMNL1 PITPNM2 GATB GTF3C5 SAP25 PLEKHH2 LDHC FBXO27 PCDHA3 RMDN2 ERAP2 TAS2R4 CYP21A2 HLA-DOA HLA-DQA2 DECR2 LYG1 VPS11 TSGA10 PCDHA1 RNF40 LRIT3 TNNI3K IZUMO1 TSEN54 BCL2L11 ATG4B KSR1 LEMD2 RGS14 TMED8 TUBGCP6 ZNF669 SLC46A2 CLN8 CLK3 GDPD3 YIPF7 ENPP5 TREX1 MCM3AP PLA2G7 TNFRSF14 NHLH1 GNMT NAXE TFAM CRACD PRSS55 TEX14 PDCD6 CCDC85A ZBTB32 COQ8A CBR3 PRSS37 MYO15A XRRA1 DNALI1 HPR CABYR TIFA GAS2L1 SMIM19 GPAM DZANK1 ATAD2B TDP1 TSPOAP1 GAA SULT2B1 BOLA2 HLA-DOB ZNF660 NCKIPSD PLEK CLNK PRSS56 TOR2A KASH5 STAT2 RHBDD2 PI4K2B QRICH1 AGT EXTL1 DNAJC15 FAM174B AP3B2 RGPD8 TSPAN5 ALDH1L2 FILIP1 SMIM22 DYRK1B LIAT1 ATG14 MYLK4 METTL27 TIGD6 TMA7 DDX59 POLK CENPQ LRWD1 PLPP4 PRDM10 GALNT7 DLD UPK1A CRABP2 INTS8 SLITRK6 SFXN4 RHD WNT3 PLAAT3 SCNN1G PEBP1 RPL36AL AHNAK2 RMDN1 TMEM50A RNF212 PPM1F TAS2R14 TMEM184B SEPTIN12 NARS2 RABEP1 CCDC6 SMPDL3B FASTKD4 CDADC1 SLC9A8 ICOSLG FHIP1A TYW5 RRP12 COX6B1 POU5F1 MCF2L DYNLT5 C21orf58 THOP1 BLTP3A PCDHA8 CTSK PDE2A KNOP1 WDR41 TPCN2 COL11A2 MSANTD1 TMEM218 ZFP14 PCGF3 MAN1B1 MYO6 ARL17A SLC49A3 INAFM2 TRAPPC5 MRPL48 PRPSAP1 RSU1 MEIOC RALGDS SERF1A ARVCF ELOVL7 BMPER MCU LOC107984876 CCDC88B ZNF268 MAP1LC3A RIC3 FAM47E MCAM TUB ZNF169 BPHL GRIN3B ABLIM3 NUP50 NUTM2A AQP5 LAMTOR4 MESD NSF SLC43A1 SFTPA2 PLEC ZSCAN21 SLC9A3 MTRF1 TRIM69 ADAMTS16 NUP85 IMMT MARVELD3 IRF6 CD6 BIN1 AP4B1 EFNA1 GPX4 ABCA7 ADAT1 FAM89A ODF2L SNX32 DHX34 RAD51C ZNF738 RPSA TRIM13 ADHFE1 TOP1MT SPATA7 TSNARE1 DEMA1 NDUFAF6 PARP11 ARHGEF10L THBS3 SACK1E IFT122 CPT1B ALDH1L1 LRRC2 ZSCAN23 TMCO6 LAMTOR3 HLA-DMA PIWIL2 CRIPT ZNF816 FBLL1 BTN3A3 EEF1AKMT3 TUBB2A PVRIG PDHB ANKLE2 TYK2 COLQ SMARCB1 RANBP10 IGSF21 TRMO MICB RAPGEF1 CALCRL COPA CD209 KCNJ3 UPF3A RBMS2 HLA-G BIN3 TXNDC15 RASIP1 UFSP2 GPN1 ZNF429 RPUSD3 YBEY CDK3 SNX31 NTN5 XRCC5 CCDC57 PLEK2 ITPRIPL1 NAAA MGMT LINGO4 TSPAN10 POLR3H MADD MMP11 DRC9 PPP2R2D JAKMIP3 ACTR5 RNF5 AFF1 SNX27 INPP1 MC4R C4A PLEKHH1 BAG6 PLEKHM1 GCC2 POLDIP2 ADAM15 RHCE LCN8 TUBB6 CHST5 BRD2 SAXO2 NADK GOLGA8O PDE1B ZNF730 SYCP3 CEP85L NGFR ZNF454 SLC24A4 NHERF4 MICA IQGAP1 PLPP5 NBEAL2 CDH2 PIGZ GJC1 BICD2 ZNF492 MIXL1 PROM2 NSUN4 IDH3B OOSP1 MTRF1L DLEU7 GALC NCOA6 OGFRL1 EAF1 HLA-DPA1 SYNE3 TEN1 MROH1 CMTM6 CHST10 ITGA3 DEPDC1B MMRN1 ZNF417 CDH12 CFAP418 PAFAH2 C3orf70 FABP1 LYPD5 CWC15 LTBR SLC25A24 RASA4 NDUFS3 MAP3K5 ZBED11 VSX1 CNTN2 SMC6 MACO1 COQ5 RPL29 ZNF260 PKN1 NUDT14 TCEA3 PDZD7 CAPZA1 TMEM175 PAXX LY6G5C GGCX FBXO36 AK8 KRTAP5-5 CCDC66 MRNIP ZSCAN31 VARS2 MADCAM1 HSD17B8 CLVS1 NIPAL2 FLACC1 FCRLB WDR18 HLA-DRB1 LYRM4 ALS2CL KCNJ6 INO80E BAK1 LRRC37A FASTKD1 BCL2L13 HMBS NRG4 MAEA IGSF8 AMZ2 APBB2 YPEL3

Column: AMS-22-3-219499-s6.xls-B5-cerebellum-Gene
Genes (904): HLA-DRB1 ERV3-1 BIN1 SAXO2 EFCAB12 RPL36AL NAAA TAB1 ECHDC2 TFAM PCDHA2 RGS17 CLEC4M ZNF660 DTD1 TUBB6 HMBS ITPRIPL1 SMPDL3B FASTKD4 SUCLA2 DDAH2 SYBU PPA2 TRAPPC5 POLR2M UPK1A OR2L13 AMPD3 ABCA7 CPT1B LRRC37A ZNF669 MPI KANSL1 CASP6 TDRD5 ALKBH5 MARVELD3 TEKTIP1 DECR2 JAKMIP3 ABCA5 PHLDB1 PCDHA8 SLC39A11 TRIP11 GGA3 MICA TMEM50A MAP1LC3A MMP11 TEN1 ABLIM3 LRRC37A2 ADAMTS16 PXMP2 MRPL48 CORO6 NCKIPSD VARS2 TRAPPC2L CRIPT ARHGEF10L PSMD2 CAMLG BCL2L13 TAPBPL PIGN CERS2 RPUSD3 RRH IFT122 MAEA IGSF8 ZNF816 PEX6 STAU2 VPS11 DNAJC15 HAUS6 CCDC9 DDHD2 TMEM132B HSD17B1 OR2L3 CHRNB1 BTBD6 CDH12 RPS9 NCOA6 PRSS12 CDADC1 TMC4 SNX32 SWAP70 ENTPD3 CCHCR1 ENTPD4 TLCD3A UFSP2 CPSF2 TMEM218 AGFG2 PCDHA3 H1-7 RABEP1 SLC26A1 ZNF846 BAK1 FHIP1A SLC46A2 UTF1 MYLK4 PHYH ANKMY1 GDPD3 KRT17 ADAT1 KRTAP5-5 SLC27A1 TRIM47 PLAC8 ENTPD7 GSTZ1 MCF2L IL32 SLCO1A2 GTF2IRD2 FBLL1 C4A CSGALNACT2 SULT4A1 PRKD3 HIP1R CNIH1 FLOT1 GRIN3B QRICH1 SERPINB6 ARVCF PGAP6 CWC15 RABGAP1L GPR137C GPA33 FOXE3 RBM20 USP35 IQCB1 MOB1A SLC60A2 HLA-DQB2 OGFR TRIM69 CABYR MIA2 GLB1L3 GPR35 PLAAT3 CRACD LRCH4 UTP4 RGPD8 DENND6B TSKU ZBTB32 MAP3K11 HLA-C YPEL3 RCVRN UST AK3 MED10 TK1 NDUFAF6 BACE1 PDCD1LG2 MTRF1 TOR3A C1QTNF3 ERAP1 RRM1 ZNF429 CYP21A2 VSX1 ZNF391 KSR1 MCU SMIM22 RAB36 METTL2B ZCCHC4 CLVS1 LAMTOR4 CAMK4 PCSK4 PRXL2B PPP2R2D MAGI3 UPF3A ADARB1 HLA-DOA AP4B1 ZNF778 SNX27 AIDA NDN SLC25A24 GALNT7 BRI3 MGST2 DYRK1B APPL2 CD209 PLEKHM1 SPPL2C NARS2 TAS2R14 MACO1 GALNT6 AGT GOLGA8O ANAPC4 NBEAL2 LEMD2 CCNT2 TPGS2 C9orf72 POPDC2 DRC9 C12orf43 SAP25 SIDT1 SCNN1G HSD17B8 MRGPRF HACL2 PTK2B SPATA7 CDH15 LNP1 TOX2 FAM47E-STBD1 PNPO IZUMO1 RHOT2 YBEY RMDN1 PCGF3 YIPF7 SUSD1 LRWD1 IFT46 ACE LRRC23 CNN2 RPSA ART3 TRIT1 BBS12 CD46 FCRLB ATG4B TEAD2 UPB1 AARS1 RBM11 TMCO1 SLC39A13 ITGA3 IMMT RNF39 PPM1F CTU1 PRSS55 GJC1 DNMBP MCM9 TMEM128 ADHFE1 GTF3C5 TSGA10 TSPAN10 ENPP5 TUBG2 RHCE TAS2R5 RIN3 CASP9 HOPX RNH1 KLHL3 LIAT1 WDR6 TC2N HLA-DMA PLAC9 CC2D1B TAF4 GALNT10 BACE2 PPM1A MAN1B1 SCFD1 IDUA CHST10 MADD ARNT KCNIP3 FOXRED1 NDUFS2 ZNF618 GHITM POLR2C CDK3 STARD10 TYW5 INTS10 PITPNM2 TXNDC15 LRRC2 ADH5 DFFB RAD50 VANGL2 IGSF9B GNLY PVRIG SLC9A3 CCT6B IQSEC1 CCDC154 AP3S2 ADRA2C RAB15 CPT1C SLC36A1 AURKC TRMT11 RHD THY1 RSU1 MANBA ALDH4A1 C4B EXOSC6 DNAH5 NSFL1C CENPV BNIP1 SLITRK5 C1QTNF4 LY6G5B TRIM13 KCTD15 SCAPER NFATC3 PNO1 DENND4B IGFALS RNMT IDH3B HLA-DOB RNF40 TMEM129 LOC107984876 FBXO34 HEPHL1 FMNL1 FAM194C NUP85 GOLGA6L9 ENO3 PPM1M PLD5 ZNF253 THRSP INPP1 GKAP1 YTHDC2 GNPDA2 MAD2L2 CSRNP2 HLA-G MIX23 EPB41 SYNGR1 GTF2H2 TNIP1 CHURC1 FGF14 AP2A2 CLDN4 VAT1L STAT2 CMTM6 TAS2R4 RXRB GEMIN7 TDRD6 ACADM POLR1H RALGDS SNRNP27 CRABP2 ZSCAN31 UBE2W SLC9A8 MRPL10 NSF USP46 RIC3 CCDC85A GNL2 DLEU7 HMG20A SNED1 NSRP1 MYO6 ZNF619 ARL17A LPIN1 MC4R TRIM72 APBB2 INAFM1 XRCC5 SPEF2 GAL CYB5R5 HLA-DQA2 STK17A AQP5 NUP42 TASOR SNTG2 NPEPPS DLG1 CBL NRG4 BORCS8 SLC25A27 CHRNA4 ACO1 BMPER ZNG1A KANK2 PYGM TMEM63C PCDHA1 GBP7 HLA-DQB1 PRSS37 ZNF17 MT1E ATIC ARHGAP9 ZPR1 TCEA3 NMT1 JUP SMARCB1 TMEM81 AKR1C1 CORO1C TYK2 SPPL2A MFSD12 HLA-DMB ZNF283 ACSS2 GALNT17 WDR25 MRLN MANEA PLPP4 COL11A2 HLA-DRB5 NT5C3B FBXW10 MTHFD1L CLN8 CCDC66 RTL10 COA1 CENPU ALX3 SIRAL2 SNX24 MSANTD1 PRPSAP2 LITAF DNALI1 MORN4 THBS3 TMEM232 LIMCH1 GGCX KCNJ3 PNPLA6 METTL27 EFNA1 SNX31 COPA KCP KLHL30 POLDIP2 ZBED11 HSD17B14 LONP2 ZNF730 HPR ITGA7 CLUL1 SYCP3 EFCAB5 KPNA5 AIFM2 NAXE TBC1D2 SMIM19 STX2 ODAPH ONECUT1 SLC35A1 COG3 LDHAL6A SLC27A5 PGS1 TBX6 P2RX7 KMT5A MTRF1L ZNF268 SERPINF2 A3GALT2 NPIPB9 CLCN7 PLEKHH2 ZNF544 INPP5E SYNE3 PTPN12 LRRC53 PDCD11 PRSS36 SKA1 TMEM245 ARPC2 AP3B2 PI4K2B PLCD4 PRDM10 TMEM255B OR2L2 DDX43 FGFR4 ESPNL SFXN4 STAG3 DTYMK EPG5 WASHC4 AADAT MAVS SEPTIN12 CYP2U1 ERICH1 STX4 KNOP1 PIM3 TMEM175 AHI1 SURF6 ZNF738 WDR55 PIWIL2 EAF1 METTL15 PAXX KAT8 NUTM2A MED16 HLA-DPB1 IQCN SLC2A12 TSPAN15 TRIM41 CISD2 RPAP1 PLA2G7 ICOSLG POU5F1 TEX14 FILIP1 EXTL1 INO80E KASH5 HMGCL ZNF492 HFE CTBP2 RNASET2 MAP1LC3B TREX1 SH3D19 ERAP2 FDX1 PROCA1 COLQ ARL14EP SULT2B1 PDE2A MMRN1 PLK1 PCNX1 GPNMB MRPS7 GPX4 CD40 TSPOAP1 FAM180B PSMC3 SMIM43 FEM1C GATB TMEM163 GTF2H3 ECM1 WDR5B PDCD6 INTS8 BRD2 EIF5A SMAD9 WDR41 SNX16 SMC6 IFNGR2 B4GALT5 NADK U2AF1L4 EML2 FKRP DEPDC1B DDX59 CTSK ATP23 PDHB ARHGAP19 SCYL3 CTSS TUBGCP6 PDE1B DYNLT5 EFEMP2 CBLB GRM3 DHX34 TRIB3 CEP85L GRK4 ZC3H7B NME1-NME2 FLACC1 FASTKD1 TNNI3K RRP12 SPATC1L LYG1 ZSCAN23 NME7 IQGAP1 TRIM65 RGS11 LMBRD1 CROCC MEF2B LCN8 SHISA4 RINL NOTCH4 ZFP14 RIMS1 ZNF417 DYNC1I2 MICB PDZD7 POLR1G RANBP10 CD6 OVOL1 QPRT SLC8A3 GUF1 RMI2 PRELID3A FAM47E PIGG MTCH2 ADD3 PCNX3 SLC51A DCAF7 DALRD3 TIFA LY6G5C LRRC46 GNMT ADAMTS14 CDC16 APOC2 TUSC3 CAPRIN2 ZFP1 HHATL JAK1 ZCRB1 MAN2B2 NME4 CTSB ARFIP1 CD68 ATG14 POLR3H GOSR1 TTC34 CPS1 PRPSAP1 OGFRL1 RNF212 WNT3 ARHGAP45 RNF5 RFLNB FBF1 ASB8 IFT140 NIT2 ARHGAP22 REV3L RNF112 GAA NUDT2 CDKN2AIP WFIKKN1 SERF1A SBK3 PROM2 GAR1 HLA-F SCIMP SCAMP2 WDR18 FBXO27 MYO15A TCTN2 PSMB1 FAHD1 TTC7B NMUR1 GCN1 SLC16A9 ALG8 BOLA3 CHRND PPIL2 CLNK TUBB2A COQ9 ZNF169 PPP3CC C21orf58 TMEM120B TYW3 CASP8 ZNF554 SKAP2 COX6B1 TIMM44 RAB29 TNFRSF14 PPIL4 NTN5 SACK1E CCDC57 BTN3A3 SUMF2 EEF1AKMT3 GABPB1 ALS2CL CLN6 HLA-DPA1 AKNA B4GALT7 RNF185 IL7 TOR2A SKIC2 ZSWIM7 PXK IRF6 TMCO6 XPNPEP3 AFF1 CCM2 SLC1A7 CWF19L2 SLC15A2 ARMC2 BAG6 DEMA1 MESD EFCAB13 L3MBTL1 AKR1C2 PDS5A ZMAT2 NIPAL2 SELENOO DNM3 BCL2L11 RBMS2 TMA7 STAT6 TAP2 MFSD6 HDLBP PPWD1 ADAM15 ATG10 DDX55 CCDC88B METTL18 G6PC3 SGCA NPC1 AP4M1 FCRL6 RFT1 UBOX5 MRPL43 PRSS56 PPP1R14B C2CD4C NCAPD2 LANCL1 ANO2 LTBR LYPD5 TPRG1L NUPR2 FAM89A CCDC174 LMBR1L UBXN6 LDHC SLC24A4 WARS1 POLR2E GEN1 PIGZ NCLN POMZP3 RPGRIP1 CMTM7 TCF19 MEIOC ODF2L RGS14 GLYCTK CYP4V2 NAGS TRABD CHAF1A PKN1 TRMO TENT4A TRPM2 ASCL5 ARL17B COMMD5 KTN1 KDELR2 PLPP5 FZR1 PAFAH2 PLEC P4HA2 RAC1 ACP2 SH2B1 PKD1L1 LMF1 TMEM50B MCAM NHLH1 PNKP LSG1 SLC25A12 GALC LRRC34 THOP1
